Paper: PMC11143203 (part 1 of 3)
Source: Rummagene, which extracts columns of genes from supplementary tables. Genes are given as human symbols even where the study used another organism, and not in the table's order.

Column: 41422_2024_945_MOESM13_ESM.pdf-1-EIF3E
Genes (48): GSTM2 RIPOR2 RPS25 AIF1 PIK3IP1 EIF4B GIMAP7 ADTRP RPL7 FHIT BEX3 CD27 TMEM123 RPS21 TSHZ2 RPL31 EIF2S3 RPS9 TCEA3 TXNIP COX7C RPL3 NDFIP1 MYC LIMD2 EPHX2 FYB1 TLE5 FCMR RPL36 ADD3 TXK NOP53 IL6ST RPS18 EEF2 RPSA C1orf162 EIF3L TRABD2A RPS10 FOXP1 CAMK4 SATB1 ST13 EIF3H RPL21 RPL4

Column: 41422_2024_945_MOESM13_ESM.pdf-2-LINC01550
Genes (48): TESPA1 INPP4B NELL2 LDLRAP1 EEF1A1 FLT3LG LTB RASGRP2 RPL29 HSPB1 PRMT2 SESN3 RNASET2 RCAN3 RPS8 SELENOH STMN3 SELL UCP2 MAML2 RPL32 TMIGD2 PLAC8 SH3YL1 PCED1B NUCB2 ANP32B RPL11 ARMH1 SMDT1 CD55 GIMAP5 TMEM204 RPS13 RGS10 GIMAP1 STAT1 RPL22 SAMHD1 OXNAD1 GPSM3 LDHB APEX1 TRAT1 PDE3B DGKA TRAF3IP3 SPINT2

Column: 41422_2024_945_MOESM13_ESM.pdf-3-MAL
Genes (49): RPL5 RPS18 TLE5 DGKA RPS5 PASK TMEM123 TNFRSF25 ARHGAP15 MYC C1orf162 LTB RACK1 GIMAP7 EEF1B2 EEF2 TRAT1 FXYD5 NOSIP CCR6 RPL7 CCR7 CAMK4 RPL4 TCF7 FLT3LG SESN3 RNASET2 LEF1 RPS12 EEF1G RIPOR2 ADD3 RCAN3 RPS6 IL7R FYB1 AQP3 PABPC1 TXNIP EIF3E IL6R RPLP0 CRIP2 TESPA1 TRADD INPP4B STAT1 TSHZ2

Column: 41422_2024_945_MOESM13_ESM.pdf-4-EEF1G
Genes (51): KLF6 CD44 PTGER4 TNFAIP8 KDSR GPR183 PDE4D CDKN1A DPP4 GNA15 MCL1 TAGLN2 ARL4A YPEL5 GATA3 EZR LGALS3 CSRNP1 S100A10 PBX4 MYADM PLK3 PPP1R15A CD4 VIM CTSH FTH1 ERN1 IDS LRRFIP1 KDM6B RGCC EMP1 AHNAK FOSB LDHB PNP PER1 ATP2B1 TSC22D3 FOS FURIN TNFAIP3 NFKBIA ZFP36 AHR RPS16 KLRB1 ANXA1 LMNA TUBB4B

Column: 41422_2024_945_MOESM13_ESM.pdf-5-MBNL1
Genes (50): SLC2A3 KMT5C ANXA2 RORA CDK17 DUSP4 DDIT4 PIM1 TUBA1C PDE4B JMJD1C S100A11 FTH1 JUND RFX2 ARL4C CXCR3 FAM107B TXN CRIP1 RELB IRF2BP2 CSRNP1 ZFP36L2 AKAP13 ANKRD28 TOB1 ZC3H12A IVNS1ABP NFKB1 RARA CFAP20 TIPARP PRXL2C BTG1 SRGN PERP TPPP SPOCK2 ANKRD12 TRAF4 NINJ1 TUBA1A ODC1 IRS2 ATF3 ADGRE5 MAP3K2 CDKN1A SNX9

Column: 41422_2024_945_MOESM13_ESM.pdf-6-SRGN
Genes (51): RGS1 PIK3R1 ICOS ELL2 CREM RGS16 SLC7A5 CACYBP SMIM3 SNX9 IDI1 TENT5C SLC2A3 FAM177A1 LEPROTL1 GNA15 STK17A TRAF4 STING1 NR4A2 DNAJB6 EEIG1 ATP1B1 CXCR4 CEMIP2 CXCR3 CTSL CD4 ZNF331 DDX24 TIPARP FOXP1 PFKFB3 ZFP36 PBX4 COTL1 LAPTM5 UBE2D3 DUSP2 ATP1B3 PDCL3 EML4 SLBP ABCG1 GRAMD1B FXYD5 PRDM1 SAMSN1 BHLHE40 RNF125 ARHGEF7

Column: 41422_2024_945_MOESM13_ESM.pdf-7-DUSP5
Genes (50): ID2 RASSF5 GZMH PRF1 FGFBP2 LAIR2 IL32 MT2A MYL12A C12orf75 YIPF5 CCL5 HAUS3 CD6 LAPTM4A HOPX PFN1 B2M CD4 P2RY8 ARID5B SYNJ2 CX3CR1 ARID5A MT-CO1 CD99 PELI1 SH3BGRL3 NINJ1 GPR183 PLEK KDM6B GZMA CD52 CD5 HLA-C PDCD1 NCF1 PLIN2 S100A4 GZMB ADGRG1 TGFB1 NKG7 ITGB2 ZFP36L1 PTP4A1 MAFF JUNB ITGB1

Column: 41422_2024_945_MOESM13_ESM.pdf-8-GIMAP7
Genes (46): CTSB PLAAT4 ADAM8 CD3G OAZ1 TLE5 NHERF1 CLEC2D CAP1 IFITM2 MYO1G SUN2 CTSC FCRL6 PPP1CA LYAR FLNA KLRG1 CD40LG EMP3 BIN2 CDK2AP2 SELPLG CD300A MYOM2 ITGAM PSMB9 RAP1B LGALS1 ANXA6 GNLY CD5 MYO1F TSPO SAMD3 CORO1A PPP1R18 IL10RA PRSS23 S1PR5 ARPC1B ACTB SPON2 BIN1 CD320 ARPC5

Column: 41422_2024_945_MOESM13_ESM.pdf-9-TRAV12-1
Genes (45): CCR8 STAM TBC1D4 DNPH1 BATF CORO1B TNFRSF18 LTB PHTF2 LAIR2 IL32 MAGEH1 FOXP3 PMAIP1 IL10RA CD177 PELI1 TTN ARID5B SQSTM1 RHBDD2 NCF4 UBC SRGN RTKN2 SGMS1 GLRX ID3 RHOG FAS CD27 SNX9 TNFRSF4 IL2RA IKZF2 LAYN ICOS SELL PRDM1 CTLA4 PBXIP1 TIGIT SAT1 TNFRSF9 SETD7

Column: 41422_2024_945_MOESM13_ESM.pdf-10-NAMPT
Genes (51): CD247 MAPK1IP1L PHLDA1 TNFRSF1B BTG3 FXYD5 RGS1 TRIB1 NDUFV2 CD4 TENT5C GADD45A HLA-DRB1 LGALS3 CIRBP FKBP1A S100A4 LAPTM4A RPS27L CNST CACYBP CTSA SOX4 HPGD SPOCK2 PIM2 SLAMF1 IL2RB ACP5 BCL2L11 RAB33A ZC3H12D PPP1R2 SAMSN1 SIRPG NOP58 ARHGDIB CREM ISG20 ZEB1 MAST4 GBP2 DUSP16 SARAF CRADD BIRC3 PRNP DUSP4 AKIRIN2 FOXP1 BACH1

Column: 41422_2024_945_MOESM13_ESM.pdf-11-NR3C1
Genes (51): RAP1A SLCO4A1 CARD16 P2RY10 SLC3A2 INSIG1 CTSC TAGLN2 PTTG1 FCMR ICAM3 SDF4 SOD1 IL6ST SNU13 CLK1 DUSP10 PAIP2 CXCR6 ELF1 GBP5 PIM3 CALM3 PKM THADA PIK3IP1 NFKBIZ ZNF292 STAT3 CD79B CD28 EZR TYMP SYNGR2 STING1 ARPC1B NIBAN1 PDE4A SURF4 IFI6 SAMHD1 HAPLN3 ANKRD12 IGFLR1 RCAN3 STK17B UBE2B USP15 TSC22D3 SEC14L1 TLK1

Column: 41422_2024_945_MOESM13_ESM.pdf-12-GPR183
Genes (48): ZFP36L2 DUSP1 LEPROTL1 DPP4 LGALS1 ZFP36 CD7 ID2 ABI1 FKBP11 ME1 GATA3 TLE1 NICOL1 CAMK4 BHLHE40 PLIN2 GABARAPL1 SPRY1 JAML LTB HLA-DQA1 CTSH CFAP20 CTSW LST1 IL4I1 KLRB1 SLC4A10 JUNB NFKBIA RHOH AQP3 SPOCK2 TMIGD2 TNFAIP3 HSPA5 NUP58 GYG1 UCP2 WDR74 RORC CEBPD CA2 ENO1 CCR6 NCR3 ZBTB16

Column: 41422_2024_945_MOESM13_ESM.pdf-13-TRBV6-1
Genes (47): HMGN2 MCM5 MCM2 NINJ1 LIG1 PPIA GAPDH SLC7A5 TNFRSF25 DHFR PER1 CITED2 STMN1 CENPU KLRG1 TUBB MT2A CDT1 H2AZ1 MCM7 TPI1 TK1 GTF3C1 FOS UHRF1 MKI67 RRM2 PCLAF CFL1 PDE4D TUBA1B ERN1 GINS2 CENPM ABCA1 HMGB2 PKMYT1 ACTB PFN1 DUT CLSPN PERP DDIT4 ZWINT DEK MCM3 TYMS

Column: 41422_2024_945_MOESM13_ESM.pdf-14-PCNA
Genes (51): CKS1B TIMELESS DNMT1 NUCKS1 CKS2 H2AZ2 MCM4 ASF1B CDC45 TMEM106C HELLS TCF19 CRIP1 IDH2 PSME2 NRM FEN1 SNRPB PTMA MCM6 RALY GGH CARHSP1 DYNC2I2 NUDT1 NUSAP1 MACROH2A1 GSTP1 SMC4 COX8A NUCB2 BIRC5 CENPH RPA3 POLD1 ANP32B CLIC1 HNRNPA2B1 SMC2 HMGB1 FANCI ENO1 CENPX BANF1 GZMA PPDPF ACOT7 DDX11 RAD51AP1 IFI27L1 MT2A

Column: 41422_2024_945_MOESM13_ESM.pdf-15-RNASEH2A
Genes (51): UBE2C ANXA2 CHEK1 MAD2L2 CCDC167 DBI NASP SAE1 PSMB10 RHOA LSM4 HIRIP3 ORC6 ANAPC11 CENPW HNRNPA3 MAD2L1 MTHFD1 NKG7 ITGB3BP CTSW HMGN1 E2F1 AP2S1 RPL39L KIFC1 LMNB1 PPP1CA TPX2 PGAM1 SERF2 ARPC2 MYL6 TALDO1 CDC6 PRDX3 CDCA8 CDCA5 PSMB2 EZH2 SLC25A5 DTL PKM CENPK DNAJC9 YBX1 HPRT1 TPM3 DTYMK LCP1 PSMB9

Column: 41422_2024_945_MOESM13_ESM.pdf-16-CDKN2A
Genes (49): WDR76 CALM3 CORO1A CDK4 EBP SMC1A JPT1 CENPF HNRNPAB FABP5 BLOC1S1 CDK2 PSMC3 BRCA2 NAA38 TYROBP ACTG1 ANXA5 C12orf75 CHTF18 FAM111B ARPC5 GUSB LSM3 NDUFB2 UBE2T MRPL51 TMEM109 PSMB3 ATP5PF TOP2A TROAP RANBP1 CENPN PDIA6 ATAD2 COX5A HLA-DRA CKAP2L COX6C BRCA1 COMMD4 SSRP1 MRPL11 H3-3A GSTO1 CBX5 CBX3 CDKN3

Column: 41422_2024_945_MOESM13_ESM.pdf-17-HSPB11
Genes (51): IGFBP7 COX6A1 HDAC1 COPS3 SUPT16H FCGR3A PRKDC BRK1 ATP5MF ATP5MC3 NDUFB3 POLD2 CAPZB MEA1 NAP1L1 GNG5 RECQL LAT2 NDUFA2 SNRPF GLIPR2 PHF19 CD74 TMPO XRCC5 PSMA6 MRPL52 RBBP7 GZMH ACAA2 SLBP NDUFS8 IFI27L2 LSM2 NDUFS6 SKA2 HLA-DRB1 RFC4 RNASEH2C HINT2 HNRNPF UNG SHMT2 WDR1 RFC2 ASPM ANP32E CKLF SNRPD3 NSD2 ARPC1B

Column: 41422_2024_945_MOESM13_ESM.pdf-18-PARK7
Genes (50): TPM4 SNRPE OAZ1 RRM1 FDPS CDCA7 CHCHD2 SET SPN SMC3 RAD21 MT1E PSMB8 RPA2 SIVA1 KIF22 POMP UBE2L6 PDIA3 RBBP4 TRAPPC1 HLA-DPA1 CDC20 CTSC TAF15 CISD3 DDX39A RAC2 UQCRC1 PA2G4 DCTN3 GMPS SNRPG LYN ANXA6 CDK2AP2 PRELID1 UQCRQ ARPC3 RPA1 CAP1 GZMB DUSP23 PSME1 USP1 RBX1 NDUFB6 NDUFB7 P4HB PDCD5

Column: 41422_2024_945_MOESM13_ESM.pdf-19-BSG
Genes (50): H1-5 DCXR CD63 POLR2L SH2D1B PTTG1 HNRNPR PRF1 DCTPP1 ACTR3 MIF HLA-DPB1 SRP9 CYBA PSIP1 H4C3 KLRC3 PTMS IFI16 RAB1B PSMA4 NCR3 UCP2 LGALS1 EMP3 CD38 CST7 KLRC2 H2AX ABI3 PSMA5 PLEK KIR3DL2 KLRD1 CALR MSN ITGB2 ARL6IP1 TTC38 ATP5F1E HLA-DQA1 SUMO2 ATP5F1C HSP90AA1 ITGB7 PARP1 NDUFB1 KLRF1 KIR2DL3 AKR7A2

Column: 41422_2024_945_MOESM13_ESM.pdf-20-HIST1H1D
Genes (48): EEF1G COTL1 CCL3 AIF1 RPL12 RPS5 IFITM2 SPON2 RPS12 SELL RPL22 RPS6 LY6E HOPX IFITM3 CD247 XCL2 CD8B RPL29 RPS13 GNLY RPL11 LEF1 HLA-DRB5 EEF1B2 RPL13 IFNG CX3CR1 EEF1A1 LDHB FCER1G FGFBP2 RPL32 RPL5 RPS8 RPL34 RPL19 RPS14 ACTN1 RPS28 PABPC1 NELL2 RPL18 TCF7 CCR7 XCL1 ADGRG1 RPS23

Column: 41422_2024_945_MOESM13_ESM.pdf-21-RPS4X
Genes (51): RPL7 RPS21 RPL10A CARS1 PCSK1N RPSA RPL8 RACK1 EIF3E NACA RPS9 PRMT2 NUCB2 TRABD2A RPS4Y1 RPL4 RPL30 RPL3 RPS3A RPL35A RPL18A CD7 NDFIP1 RPL14 RPL31 RPS27A RPS18 RPL21 PIK3IP1 ST13 RPS15 CLEC11A LRRN3 MAL PDE3B RPS10 NOSIP RPL10 TXNIP CD55 CD27 IL7R RPL37 LTB LIMD2 COX4I1 RPL9 SPINT2 SATB1 CD248 NT5E

Column: 41422_2024_945_MOESM13_ESM.pdf-22-RGS10
Genes (47): PCED1B TXK RCAN3 EIF4B FBL BEX3 ALKBH7 EIF3L CD7 TGFBR2 LDLRAP1 RIPOR2 SH3YL1 EIF2S3 TSPAN32 RASGRP2 CAMK4 DGKA OXNAD1 TOB1 FCMR FLT3LG MYC CD8A SELENOH STMN3 SNRPN STAT1 CHCHD10 C1orf162 ZFP36L2 NOP53 EIF3H ATM C12orf57 EEF2 APEX1 TLE5 COX7C ARMH1 IMPDH2 UXT GIMAP7 CD8B HSPB1 EPHX2 TMEM123

Column: 41422_2024_945_MOESM13_ESM.pdf-23-ZNF683
Genes (45): EIF4A3 MYADM VIM HSPA5 SMIM3 TUBA4A CXCR3 ZFP36 MARCKSL1 TSPYL2 LDHA KLRC1 FOS GADD45B ODC1 FOSB MCL1 YPEL5 CSRNP1 FXYD2 SLC1A5 ID2 DUSP4 RGS16 SRRT BHLHE40 ATP1B1 RGCC TUBB4B TUBB2A PPP1R15A WHRN SERTAD1 LMNA RUNX3 ITM2C ADGRE5 DNAJA1 IDS GZMK NR4A2 XCL1 TNFAIP3 DUSP2 EZR

Column: 41422_2024_945_MOESM13_ESM.pdf-24-VIM
Genes (51): DNAJB1 H3-3B KDM6B JUND CXCR4 NR4A3 APOBEC3G CMC2 TSC22D3 SRSF2 UBB COTL1 HSPH1 FOS TGFB1 AMD1 CD74 CITED2 CD44 JMJD6 TUBA1A PLK3 YBX3 NEU1 IER2 SLC7A5 ZC3H12A NASP IFRD1 PLP2 OASL TNFAIP3 ENC1 HSP90AB1 FABP5 HLA-DRB1 KMT5C MLF1 SRSF7 H2AX GGA2 GNG2 DNAJB6 UBC EIF1 SERTAD3 BRD2 GLUL DUSP1 RBM8A TRMT112

Column: 41422_2024_945_MOESM13_ESM.pdf-25-ANXA1
Genes (49): ARL4A DDX3X GAPDH BTG1 HNRNPA0 RGS1 HLA-DRA SYAP1 DUSP2 CEMIP2 TUBA1C CFAP20 MAPRE2 EIF4G2 KPNA2 TUBA4A CALM1 HLA-DQB1 SRGN HLA-DQA1 PNP DDIT4 HERPUD1 KDM2A HLA-DMA DUSP4 RPS26 TNFSF9 COTL1 RUNX3 SRRT KLF6 CD74 ITM2C GABARAPL1 B4GALT1 DKK3 MIDN SAP18 LDHA GZMK RBM39 BUD31 ITM2A UBE2S CXCR4 UBE2A H2AZ1 DDX24

Column: 41422_2024_945_MOESM13_ESM.pdf-26-ENC1
Genes (51): DNAJB6 SLBP EIF1 SRSF5 HSPA5 TOM1 CSNK1D CMC2 SRSF2 CD8A NFATC2 HERPUD2 PIK3R1 GGA2 PPP1R14B SRSF3 H3-3B SRRM1 NR4A2 BTG2 KPNA2 RGS1 ZFP36 HLA-DRB1 CRTAM CXCR3 NR4A3 SLC7A5 FAM177A1 IDI1 HNRNPH3 TGFB1 DKK3 HERPUD1 CD5 CCL3L1 AP3S1 HAUS3 RUNX3 YPEL5 TSPYL2 ZNF331 JMJD6 ZDHHC7 ACHE UBC PDE4B DDX24 LITAF PSMA7 HMGB1

Column: 41422_2024_945_MOESM13_ESM.pdf-27-IFRD1
Genes (50): METRNL PDCD1 GZMH NKG7 SKI CD8B SYAP1 CD74 TNFSF9 HLA-DPA1 ACTB GZMA SKIL CD8A HLA-DPB1 PTPRCAP CST7 PLEK CENPN HLA-DRA REL CREM ITM2A CARHSP1 FGFBP2 MAFF SLC1A5 GZMB CH25H HLA-DQA1 ITGB2 HLA-DRB1 MAP3K8 IL21R SERTAD1 GABARAPL1 CCL5 PPP1R16B PFN1 ELL2 KLRD1 ARID5A B3GNT2 RNF125 GZMM CMC1 C12orf75 JUNB LDLRAD4 RBM38

Column: 41422_2024_945_MOESM13_ESM.pdf-28-FCRL6
Genes (47): ANXA6 NHERF1 FGR SAMD3 XCL2 HLA-DRB5 HLA-DMA IL32 ZEB2 GIMAP4 PRF1 MYL12A ACTG1 APOBEC3G LITAF KLRG1 S1PR5 PPP1R18 PLAAT4 ABI3 CTSW SASH3 FCGR3A MATK CORO1A CLIC1 HLA-DQB1 AOAH GZMK SH2D1A LAG3 WDR1 PTPRC HCST CTSC CAP1 PSMB9 PSMB10 ADGRG1 COTL1 PYHIN1 GSTP1 LCP1 APMAP PPP1CA CX3CR1 TPST2

Column: 41422_2024_945_MOESM13_ESM.pdf-29-TRBV28
Genes (48): ADAM8 S1PR5 GZMH CD247 IGFBP7 GNLY TYROBP PLEK IFITM2 HSH2D KLRC2 CD63 CTSW APMAP LYN SYNGR1 HLA-DPB1 LITAF HOPX CCL5 SH2D1B MATK TXK FCGR3A KLRF1 FGR CST7 PRSS23 KLRC3 CHST12 TTC38 NKG7 PRF1 CD7 NCR3 ZEB2 ADGRG1 FGFBP2 GZMB KIR3DL2 C1orf21 AOAH KLRD1 KIR2DL3 IFITM1 CD300A CEP78 FCRL6

Column: 41422_2024_945_MOESM13_ESM.pdf-30-ITGB7
Genes (44): ZNF683 ITGB2 LGALS1 IFITM2 CX3CR1 PYHIN1 S1PR5 BIN2 NKG7 GZMH FCER1G PRF1 CLIC3 PLAC8 TPST2 PTGDS PLEK HLA-DRA IFITM3 CTSW TXNIP HOPX CYBA FCGR3A FCRL6 SPON2 RASSF1 KLRD1 FLNA CMC1 FGFBP2 MYOM2 IRF1 B2M FGR SELPLG PRSS23 GNLY SH2D2A ADGRG1 GSTP1 CCL5 CST7 UCP2

Column: 41422_2024_945_MOESM13_ESM.pdf-31-MYL12A
Genes (49): MATK S100A6 SPON2 RASSF1 MT-CO1 HLA-E ZEB2 CD8A CYBA PLAAT4 IL32 PPIA HMGN3 LAIR2 PTPRC LSP1 MYOM2 TPST2 LILRB1 APMAP ZNF683 SELPLG PYHIN1 GZMA ASCL2 ITGB1 LGALS1 FLNA BIN2 RAP1B ITGAM NHERF1 HLA-DPB1 LITAF IFITM1 TTC38 HLA-C ARPC2 SH3BGRL3 PFN1 CLIC3 S100A4 GSTP1 SUN2 PSMB9 ANXA6 C12orf75 C1orf21 GZMM

Column: 41422_2024_945_MOESM13_ESM.pdf-32-ACTB
Genes (51): PLEKHF1 PXN CD244 RAB37 HLA-DPA1 PSMB10 GIMAP7 ATP6V0E1 IL10RA PSME1 TBX21 MYO1G ARPC5 CLEC2D SPN CD8B CDK2AP2 CTSC PATL2 CDC25B LCK MYO1F ITGB7 SASH3 PRKCB HCST KLRF1 STK38 PLAC8 CHST12 ZAP70 TXNIP PPP1CA TSPAN32 OAZ1 LPCAT1 RPS6KA1 CLIC1 GABARAP CCND3 SAMD3 PTPRCAP UCP2 EMP3 ADAM8 GPR141 TGFBR3 PPP1R18 ABI3 GIMAP4 SYNGR1

Column: 41422_2024_945_MOESM13_ESM.pdf-33-MBP
Genes (50): PTPN4 OSBPL5 ARHGAP25 AOAH DBI KLRC3 PTGER2 PYCARD CAP1 ARL6IP5 HNRNPA2B1 RAC2 ANXA4 TRAF3IP3 PAXX ACTR3 KLRG1 TYROBP PLEKHG3 APBB1IP RAB29 LYN DSTN SYNE1 DHRS7 CD63 PTGDS PSMB8 GNPTAB SH2D2A RAP1GAP2 CEP78 MTSS1 MT-ND4 PRMT2 ITGAL GBP5 ARRB2 TTC16 SCP2 BTN3A2 C11orf21 PTMS VCL CALHM2 NDUFB7 VAMP8 CD53 SYTL1 TLE5

Column: 41422_2024_945_MOESM13_ESM.pdf-34-HCLS1
Genes (42): PLEKHA1 ZBTB38 CAST CASP1 TAP1 CAPN2 LAIR1 PRR5L CDC42SE1 KIR3DL2 KLRC2 CYTH4 TRAPPC1 LAG3 LYAR WDR1 SLC75A1 IGFBP7 CD247 TLN1 CARD16 HNRNPF S1PR1 EFHD2 OSTF1 CD300A RIPOR2 MAT2B SRPK2 ADRB2 KLRC4 ARHGAP30 TSPAN2 PTGDR G6PD SLAMF7 DOK2 CD320 SH3BP5 USP28 BST2 POFUT4

Column: 41422_2024_945_MOESM13_ESM.pdf-35-ADD3
Genes (45): EGR1 RASA3 MCL1 MAPRE2 DENND2D CCL4 TUBA1A ITGA4 WSB1 TNF DUSP6 ARRDC3 CD69 CCNL1 TAGAP KLF6 TUBB4B RSRP1 TNFAIP3 SLC38A2 FOS EIF4A2 IER2 CSKMT ATF3 FOSB TBCC MT-ND2 DUSP1 PPP1R15A JUN GADD45B CITED2 BRD2 KLF2 DNAJA1 TSC22D3 NFKBIA PTPN6 MT1E SRSF7 RHOB NEU1 PTGER4 JUND

Column: 41422_2024_945_MOESM13_ESM.pdf-36-RPL22L1
Genes (45): PNRC1 BTG2 RGS1 H3-3B SLC2A3 GATA3 DDX3X BTG1 RGCC CCL4L2 HSPH1 EIF5 ID2 SERTAD1 SCML4 C12orf57 FNBP1 IER5 ZFAND5 NEDD9 TRA2B CHD2 MYLIP ANXA2R SOCS1 PPP1R10 IFNG STK17B CD44 H2AC19 POLR2A ZFP36 EIF4A3 ZFP36L1 HEXIM1 ATF4 TOB1 ARL4C DNAAF2 H2AX IFRD1 SAT1 PHLDA1 TAF1D DNAJB1

Column: 41422_2024_945_MOESM13_ESM.pdf-37-JUNB
Genes (41): MID1IP1 NUFIP2 ZBTB10 SGK1 ANKRD28 KDM2A NR4A1 SOCS3 NFKBIZ KLF10 TSPYL2 CXCR4 IVNS1ABP RGS2 ARL4A WARS2 WDR74 XCL2 CCL3 XCL1 MT-ND1 CCL3L1 MT-ATP8 CHMP1B MYADM PNP DDIT3 TLE4 INTS6 UBE2S AHR SMAD7 PPP1R15B HSPA1B DYNLL1 PMAIP1 PTCH2 CISH TOB2 TMEM107 GPR183

Column: 41422_2024_945_MOESM13_ESM.pdf-38-HIST2H2AA3
Genes (49): MT-ND2 MT-ND6 RESF1 MT-ATP8 ZRANB2 THAP2 AAK1 NDUFA3 TAGAP WIPF1 TCIRG1 MT-ND5 CDK5RAP3 SEM1 GNAS IER3 ITGAL EVL N4BP2L2 TBC1D10C LCP2 DDX17 TNFSF9 ARHGAP15 ACAP1 MT-ND4 MPHOSPH8 TMC8 REX1BD GADD45G RASAL3 MT-CO1 MT-ND3 CD2 LENG8 STK4 MT-ND1 TC2N RHOT2 CDKN1A ZAP70 HLA-F NUCKS1 KTN1 RNF213 PAXX TRABD RPS26 NKTR

Column: 41422_2024_945_MOESM13_ESM.pdf-39-TAF1D
Genes (47): NCF1 CD69 MACF1 SCML4 ARAP2 ASH1L CTSC DOCK8 ATF7IP PCSK7 DPYD ANXA2R SNRNP70 CKLF SYNE1 RSBN1L TRAF3IP3 CD52 CCDC107 IKZF3 IRF3 GRK2 OXNAD1 INPP4B PCM1 APOBEC3G SYNRG NLRC3 MT-ND4L RCSD1 LUC7L3 UTRN PTPN7 SAMD3 SRSF1 APBB1IP CCL4 NLRC5 AKAP9 ANKRD44 ERICH1 KMT2A OGT ATM NCOR2 GOLGA8B NT5C

Column: 41422_2024_945_MOESM13_ESM.pdf-40-LINC00861
Genes (49): PDE7A CCL4L2 TBCD CD84 CD27 UPF2 GZMK PARVG THEMIS SLAMF1 NSD1 BTN3A2 PLEC GIMAP7 CHD9 UBXN11 SENP7 CREBZF ANKRD36 GPR174 WNK1 CCS UBASH3A SLF1 LYST PTGDR SIT1 GIMAP4 MT-CYB MT-CO2 ZBTB20 H2AC19 DENND2D DGKA VPS13C GZMA ANO9 SLFN12L ADCY7 NBPF19 WASHC1 CISH BCL2 ANKRD36C STX16 CSKMT SLFN5 ZNF276 C6orf62

Column: 41422_2024_945_MOESM13_ESM.pdf-41-PILRB
Genes (9): IFNG EGR1 FOS XCL1 CXCR6 TNF TRAF5 CAPG EPHA1

Column: 41422_2024_945_MOESM14_ESM.pdf-0-Unnamed_0
Genes (37): RPS8 RPS13 RPL29 RPS3 LEF1 RPL5 RPS6 RPL9 RPL3 RPL19 RPS3A MAL RPL36 RPL13 RPL18 TCF7 RPL10 RPL32 RPS18 RPS14 EEF1B2 RPS25 RPL34 RPL22 RPL18A CCR7 RPS5 RPL35A SELL RPL12 RPL30 RPS4X PABPC1 RPL11 RPS27A RPS23 RPS12

Column: 41422_2024_945_MOESM14_ESM.pdf-1-FXYD5
Genes (39): RPL39 RPL4 C1orf162 EEF2 TPT1 RPS28 RPLP2 RPS21 IL7R NACA NOSIP SESN3 RPL37 SARAF RPL10A KLF2 LDHB PLAC8 SOCS3 RPS15A RPL38 S1PR1 RPSA RPL7 LTB ACTN1 RPL21 RPS16 SCML1 RPS9 RPS27 EIF3E TMEM123 RPL8 RPS15 PASK JUNB TSHZ2 RPL14

Column: 41422_2024_945_MOESM14_ESM.pdf-2-NOP53
Genes (36): SPINT2 TIAM1 DGKA LDLRAP1 SERINC5 FBLN7 NDFIP1 APP TOMM7 RPL23A RPL35 RPL6 RPL24 EEF1G CMTM8 CXCR5 FAAH2 RIPOR2 RPS7 RPS2 IFNGR2 IL6R RPL26 RPL13A FCMR EIF4B SLC2A3 EEF1A1 RPL36A RNASET2 ICAM2 TRABD2A RIC3 GPR183 RPS20 LYPD3

Column: 41422_2024_945_MOESM14_ESM.pdf-3-STAT3
Genes (37): FHIT TESPA1 RPL27 SF1 MAML2 PIK3IP1 EIF2S3 RASGRP2 RPL37A RPL23 RPS29 ARMH1 CYSLTR1 FXYD7 FOXP1 PFDN5 AREG BEX2 CD55 UBA52 TMEM243 CHMP7 RPLP0 ADD3 BIRC3 RASA3 CTSL RPL31 RPS11 NOP53 ITGA6 IL6ST TXK EEF1D SLC40A1 AP3M2 KLF3

Column: 41422_2024_945_MOESM14_ESM.pdf-4-C6orf48
Genes (37): RPS17 ABLIM1 SYPL1 CD40LG TNFAIP8 SORL1 BTG2 CXCR4 LPAR6 FTH1 SH3YL1 LY96 SMDT1 CAMK4 THEM4 PHLDB3 BACH2 LEPROTL1 SATB1 CD4 MSL3 RSL1D1 SGK1 NELL2 INPP4B SFXN1 RACK1 ANP32B RPL17 CD28 TXNIP EIF3L RPS10 ATM SC5D ANK3 RPS4Y1

Column: 41422_2024_945_MOESM14_ESM.pdf-5-LSR
Genes (38): ZNF331 RPL11 S100A11 CD40LG RPL13 RPL27A FXYD5 LTB TRAT1 ANXA1 RPSA NBEAL1 TIMP1 NAP1L1 RPL10 TNFSF8 S1PR1 AQP3 TRADD RPS8 MYC KLF2 RPL14 IL7R LDHB RPL34 RPL32 RPLP0 RPS27A RPL19 RPL29 RCAN3 CD52 RPL18A TPT1 S100A4 RPS12 EMP3

Column: 41422_2024_945_MOESM14_ESM.pdf-6-NOSIP
Genes (39): EEF1B2 RPL18 HINT1 RPL22 RIPOR2 RPS4X RPL5 RPL10A RPL4 TNFRSF25 PPA1 PABPC1 FLT3LG STING1 RACK1 RPS6 CORO1B RPS18 PLSCR3 CCR7 S100A10 RPS3A TCF7 TLE5 TMSB10 ADD3 FTH1 RPL6 RASGRP2 RPS5 RPL8 CD4 RPS23 RPS13 THEM4 EEF2 RNASET2 LEF1 EEF1A1

Column: 41422_2024_945_MOESM14_ESM.pdf-7-RPS2
Genes (39): CD28 NPDC1 GSTK1 CRIP1 CDC25B RPL39 ANXA2 TMEM123 EEF1G GPSM3 GIMAP4 IFITM1 RPL17 TAGLN2 IL7R KDSR LIME1 APRT GIMAP7 GPR183 NSG1 NME2 CTSB KLF3 ITGB1 S1PR4 CRIP2 PXN CCR6 SH3BP5 S100A6 IFITM2 MAL ABRACL ICAM2 EIF3E CD5 RPL3 SYTL1

Column: 41422_2024_945_MOESM14_ESM.pdf-8-FOS
Genes (39): S100A10 RPL34 RPL10 RPLP0 RPS5 RPS13 ZFP36L2 EEF1B2 FOSB EEF1A1 RPL32 RPS23 TNFAIP3 RPL3 KLRB1 PTGER4 RPS12 RPL13 RPL30 GPR183 RPS27A RPS25 RPL39 RPL11 DUSP1 VIM CD40LG S100A11 ANXA1 RPLP1 RPS6 TPT1 RPLP2 RPS3 RPL9 RPL35A RPS18 RPS14 RPS3A

Column: 41422_2024_945_MOESM14_ESM.pdf-9-AHNAK
Genes (38): IL2 PPP1R15A RPSA PNP RPL36 FXYD5 JUND TIMP1 RPL8 CCR2 CD69 RGCC RPS28 LMNA RPL38 DHRS3 SSBP2 BTG2 TNFSF13B RPL36A PTGER2 PLAC8 KLF6 RPS21 CD4 FTH1 ZFP36 CDKN1A RPL5 RPS8 TOMM7 RPL22 JUNB TSC22D3 RPS16 MYADM RPL35 FLT3LG

Column: 41422_2024_945_MOESM14_ESM.pdf-10-CXCR4
Genes (38): ARHGAP15 TAGLN2 GADD45B ARL4A MCL1 CRIP1 NFKBIA MYC SLC2A3 JUN RPL17 PERP PLK3 TMEM123 DNAJB1 ERN1 TUBA1A GATA3 ATP2B1 ITM2B DYNLT3 EEF1G SORBS3 RBMS1 H4C3 EGR1 CSRNP1 MID1IP1 RORA IGFBP3 SCML4 NR4A1 ICAM2 TNF CITED2 IDS THEM4 LGALS3

Column: 41422_2024_945_MOESM14_ESM.pdf-11-TXNIP
Genes (37): TLE1 SLC4A10 RPLP1 RPLP0 RBKS RORC MAL RORA KLRB1 LTB TNFAIP3 PER1 TOB1 AQP3 IFNGR1 S100A4 DPP4 CA2 HSPA1B CEBPD SORL1 IL7R CD44 PBX4 IL23R IL4I1 DUSP1 TUBA1B TUBA1C TNFSF13B SESN1 NFKBIA CCR6 TPT1 NCR3 EEF1A1 ERN1

Column: 41422_2024_945_MOESM14_ESM.pdf-12-CTSH
Genes (39): RPS21 ABCA1 MGAT4A RPL39 NR1D1 CERK S100A6 GYG1 TTC39C PERP FOS TMIGD2 ZFP36L2 RPS12 LTK RPL32 COLQ CD40LG IL17RE ZBTB16 ME1 RPS13 ARL4A FOSB RUNX2 EEF1B2 CCL20 PPP1R15A FLT3LG ANXA1 SPOCK2 LST1 TNFRSF25 MYBL1 FKBP11 VIM IFNGR1 SESN1 KLRG1

Column: 41422_2024_945_MOESM14_ESM.pdf-13-PNP
Genes (36): EEF1G DSE RPSA ADRB2 RPL41 ELK3 ABCB1 YWHAQ RPL17 IL2 ITM2B MYADM CDC42EP3 TPD52 ATF7IP2 MT-ATP8 ZFP36L1 IL18RAP RBMS1 TSPAN15 SATB1 RBL2 PER1 TNF CD69 LGALS3 CSRNP1 RPL22 TC2N DYNLT3 PDCD4 JUN RARA PDE4D BHLHE40 HSPA5

Column: 41422_2024_945_MOESM14_ESM.pdf-14-SYTL2
Genes (33): TSC22D3 H2AC19 BZW1 JAML SLC7A5 TGFB1 GDI1 TRAF4 PRNP IER2 PBX4 MBNL2 RGS2 ODF2L CITED2 PIM1 ZFP36 FURIN RPS10 ATF3 GTF3C1 YIPF5 TNFAIP8 OSTF1 KLF6 MYC AHNAK CCNH IVNS1ABP CCDC107 YWHAH NINJ1 EGR1

Column: 41422_2024_945_MOESM14_ESM.pdf-15-ZC3H12A
Genes (37): ARHGDIB CD52 BTG2 CD83 CDKN1A NR4A1 CAPZB RORC TNFRSF25 NFKBIZ TMEM167A GCHFR PDCD1 CCR6 ACTB PFN1 ARPC1B GPR25 ABRACL DDIT4 GPR65 CTSH LAPTM5 SPRY1 COTL1 SPOCK2 CD4 CD40LG KDM6B ACTG1 SLAMF1 CORO1A CXCR6 CD82 SH3BGRL3 S100A4 MYL6

Column: 41422_2024_945_MOESM14_ESM.pdf-16-CD6
Genes (38): IL4I1 PSME1 GNA15 TYMP SH2D2A CTLA4 IL32 STAT1 CFL1 ADAM19 PSMB8 GALM PSME2 RBPJ ADA GBP5 PPP1CA CTSB NICOL1 TMSB10 CPNE7 GAPDH CCDC167 RORA OSTF1 IL23R CD2 UCP2 ARPC3 STING1 LIMS1 TPM4 CD28 TNFRSF18 KLRB1 MAF ICOS SMCO4

Column: 41422_2024_945_MOESM14_ESM.pdf-17-TNFRSF4
Genes (38): GMFG LTB LCK TAP1 LAT S100A11 COL5A3 GBP1 JPT1 DBNL DNPH1 IDH2 ARPC2 LCP1 AQP3 EPSTI1 SEPTIN1 YWHAQ MVP FURIN CTSC TBXAS1 FKBP11 CAP1 SERF2 DEF6 YWHAH HCLS1 ZNRF1 CSF2 IL26 UBE2L6 IL12RB1 NPDC1 RAC2 PKM CCL20 GBP4

Column: 41422_2024_945_MOESM14_ESM.pdf-18-CLIC1
Genes (39): PPP1R18 FERMT3 ANXA5 PRDX3 PSMA6 TANK MSN PSMC5 GPSM3 BST2 COX6C GTF3C6 PSMB10 SDF4 PHTF2 PSMB2 CD38 PBXIP1 WAS FKBP1A PMVK PDIA6 SIT1 ITGB2 RASAL3 ATP5MC3 TWF2 ACAA2 SASH3 TBCB WDR1 VAMP5 NDUFB2 IL21 PPP4C PSMB3 ENO1 COX5A TALDO1

Column: 41422_2024_945_MOESM14_ESM.pdf-19-RUNX2
Genes (39): SKA2 CD3D PSMA1 YWHAB SEM1 CEBPD CHMP2A CCDC107 COPE VDAC1 RNF213 AP2S1 PRDX1 CSK CORO1B EIF3I UBE2N CD5 CLTA NOP10 ACTR3 ATP5PB TMSB4X CERK GYG1 ATP2B4 TPI1 ATP5MF BBLN LSP1 SYTL1 PSMB9 ETV7 ARL6IP5 IL17A IFITM2 CKLF RHOA PGAM1

Column: 41422_2024_945_MOESM14_ESM.pdf-20-EVL
Genes (39): PAK2 TXN C12orf75 SELENOT GNG5 CCR5 MYL12B FKBP5 BRK1 CMTM6 EMB SUB1 ANXA6 FKBP8 PSMA5 NDUFB3 M6PR IFI35 FYB1 PPIB RNF149 THEMIS NDUFV2 PPA1 FBXW5 GBP2 ARPC5 ARPC4 GABARAP COX8A LDHB TNFRSF14 SQOR TNFSF10 ERN1 RAP1B ATP5MC2 CALM3 EML4

Column: 41422_2024_945_MOESM14_ESM.pdf-21-GADD45G
Genes (39): RHOG PRDX2 PRELID1 DUSP5 CD74 PSMC4 RTRAF PPM1M IL2RG ETHE1 PYCARD LPXN ATP5F1C CNN2 PSMD8 S100A6 GIMAP5 GIMAP7 HNRNPLL COPZ1 ATP5F1A ADI1 TMBIM6 CASP4 SELPLG ARF5 MYL12A PNP ALOX5AP LY6E RNF167 ITGA4 DYNLL1 LGALS3BP ARF3 NHERF1 SUSD3 GIMAP4 LMO4

Column: 41422_2024_945_MOESM14_ESM.pdf-22-RGS19
Genes (39): PCBP1 POLD4 BHLHE40 ADSL HNRNPA3 LCP2 TPM3 ATP5PF ATP5MG MYH9 TADA3 WIPF1 LAIR1 FMNL1 FLT3LG VCF1 H2AZ2 SEPTIN6 TOX2 ZBTB7B RAB1B GPRIN3 JAK3 GSDMD NOSIP GDE1 ATP5IF1 ATP5PD NFKBIZ SEC61B ATP5F1E TRAF3IP3 ELOB ITGB7 TRIM69 KDM5B TESC SLC25A5 SEPTIN9

Column: 41422_2024_945_MOESM14_ESM.pdf-23-SUMO2
Genes (37): PHLDA1 MAP1LC3A CRIP1 ZFP36L1 DUSP4 MT2A TIMP1 SAMHD1 ESYT1 PLSCR3 PPIA RPS6KA1 GNB2 RTF2 MTHFD2 CALCOCO2 RNASEK MGAT4A PLAAT4 LIMA1 LBH ITM2A CYBC1 RGS10 BCL3 ATP5F1B RBL2 ASB2 RILPL2 S1PR4 NCDN GPR34 CAMK1 NCKAP1L IRF1 RHOF LIMD2

Column: 41422_2024_945_MOESM14_ESM.pdf-24-CXCL13
Genes (39): BTG1 GABARAPL1 EIF1 UBC ELL2 CSRNP1 FAM177A1 DDX24 SLC7A5 SPOCK2 RPS16 P2RY8 KDM6B ARID5A PER1 H3-3B PTMA RPS4Y1 DNAJB6 EPC1 RNF125 TGFB1 ZFP36 RPS10 SNX9 HSPA5 RPL30 ZFP36L2 NINJ1 FTH1 BHLHE40 DDIT4 FXYD5 RBM3 PBX4 PABPC1 TNFAIP3 CDKN1A TRAF4

Column: 41422_2024_945_MOESM14_ESM.pdf-25-RPS21
Genes (39): RPS25 IRF2BP2 SLBP PDE4B UBE2D3 EML4 PDE4D TIPARP ABCG1 SRSF5 SRRM1 UPP1 EEF1A1 TUBA4A SBDS LDHA HNRNPH3 RPL39 RPS27 RPS28 BACH2 RPS27A DAZAP2 PTP4A1 RPL9 YPEL5 ZNF331 HNRNPA0 CEMIP2 LAPTM5 DDX3Y LMNA TSC22D3 PCBP2 YIPF5 IDI1 RPL28 FAU SLC2A3

Column: 41422_2024_945_MOESM14_ESM.pdf-26-LITAF
Genes (39): ZC3H12A RPL37 SRSF7 ARL4C RASA3 NFKB1 JMJD1C FOXP1 SMIM3 RPS14 NOP53 MAP1LC3B HAUS3 RPS23 GNA15 RPL17 TSPYL2 RPS12 VIM S1PR1 JUN YWHAZ CCNH WDR74 STK17B RPL41 RPL34 SARAF KLF3 RGS16 PLK3 MAFF GRAMD1B ETF1 DUSP4 CRYBG1 CXCR3 CD44 RPS7

Column: 41422_2024_945_MOESM14_ESM.pdf-27-IDS
Genes (36): RPL11 SYNJ2 C9orf78 CEBPZ ARHGEF7 IRS2 PELI1 RPS3 RELB PRNP SAP30BP RPL32 SF1 TENT5C PHF1 SUPT5H SAP18 MED10 GADD45B RPS15A PFKFB3 RPLP0 SRSF3 TOB1 NFKBIA RPL14 RBM39 ZFAND5 ARF1 RNMT PDCL3 RASSF5 CYTH1 NR1H2 DUSP2 HMGB1

Column: 41422_2024_945_MOESM14_ESM.pdf-28-EEF1B2
Genes (38): CD6 ARRDC2 IFITM1 DBF4 CDK17 BCL9L CSNK1D EEIG1 CKAP4 WBP11 CIRBP COG3 RHBDD2 RPL36A SKIL ISCA1 DNTTIP2 USP36 LAPTM4A RPS8 UAP1 PIK3R1 RPL35A DDX21 MANBA PIM3 HSPA9 TPT1 RSRC2 RUNX3 RPL10 TNFRSF25 ARIH2 NR4A2 PCGF5 SRSF10 RPL7A EEF1G
